Gene lists read by software from the paper's tables and supplementary files (Rummagene). Names were converted to human gene symbols, whatever the organism studied; row order is not kept.

Genes (1957): IPCEF1, ZNHIT3, ID2, CLPTM1L, AKAP9, GOLGA4, SPSB2, HSP90AA1, MCL1, PTGES3, PPP2R5C, HAGH, ZNF217, RNPEPL1, SMC1A, SF3A1, IKBKB, PPP1R15A, SNRNP35, PPIL4, MZT2B, NOP10, RORA, TM9SF3, RBMS1, IRAK4, PPP2R5E, CTSC, ASCC3, NSL1, UQCR10, C1GALT1, MSL1, UBE2G1, TNRC6A, CAMK2G, TNFSF14, ZC3H6, ADSS2, PUM1, TMED9, SLC35D2, SH3KBP1, DYNLRB1, ATMIN, THEMIS, TRAF3IP3, ERAP2, PCED1B, SKA2, RBPJ, UBR5, SERBP1, RNF216, SPOP, NAA38, TMEM179B, C14orf119, BLOC1S6, EIF1B, STUB1, GSTO1, GIMAP8, ANXA7, ALYREF, SAMSN1, ARHGAP25, VMP1, F2R, CIRBP, POLR2I, OGT, MXD4, LENG1, CREB1, TRAT1, COPB1, TMEM59, MYO9B, KPNB1, BAZ1B, MRPL20, ANXA6, SFPQ, USP34, SNU13, GSK3A, TALDO1, ZNF75A, PPP4R3A, SRP19, ORMDL1, SP100, SLFN5, PSMD2, SERPINB6, MAP3K4, PDCD6, MYBL1, EMG1, NDUFB6, MRPL54, SQSTM1, IGBP1, SECISBP2, MAD1L1, CEP350, RBBP4, PHF11, GPBP1, HLA-DMA, TMEM170A, ATP2B4, VCP, BST2, TBL1XR1, CEP85L, EIF3B, ATP8B2, CD84, TAP1, RTCB, TADA3, VAV3, S100A4, SLTM, PGP, EIF3J, S1PR1, CRNKL1, ARL4C, TSPYL2, RNF115, CYB561D2, ATP11B, ZMYND11, MOB4, DNAJB6, ELK4, SIT1, SMARCA5, HBB, KIF21A, ATXN7L3B, PTPN7, XRRA1, BDP1, C15orf40, EZR, BUB3, KIF5B, UTP3, ARFGEF1, CD28, MCOLN2, DEGS1, CWF19L2, SRP9, ZNF92, IFNGR1, TTC17, SRRT, LGALS1, CTNNBL1, RAB6A, DNTTIP2, TAOK3, RPL17, CUL1, SIK3, PDHB, VPS13A, CCDC167, SSBP4, TXNDC17, RAB14, DDX18, PARK7, PNN, TXNDC12, RSL24D1, TMF1, TIMM8B, TACC1, LPGAT1, IDH3G, ATG12, NHERF1, ARMC8, PFKP, ACTR2, RPLP2, SFT2D2, HLA-F, NDUFV2, PHB2, TMED5, RECQL, H4C3, CELF2, FKBP2, SEMA4D, NIFK, VTI1B, FMR1, HAPSTR1, HLA-DQB1, PDCD7, SLC30A7, GCC2, PUS7L, HLA-DPB1, UBE2V1, FNBP1, TMCO1, ZNF800, ARL8B, ERP29, SETD5, TTC14, TRANK1, PEPD, NDUFB11, YBX3, BCL7C, EIF5B, YPEL5, GZMM, ZC3H18, SMC3, DNAJC10, MBNL2, DCP2, CD81, NUDCD2, JUN, YY1, CDC40, VPS33A, SERPINB1, STAT1, COA6, IL32, PGRMC2, ABRACL, SASH3, ARL6IP4, GNL3, HUWE1, ARL4A, CDC42EP3, CDV3, SRPRA, SUMO2, NOP14, ARHGAP26, HSPD1, SPAG9, METTL4, SLC38A1, HLA-DPA1, KIAA0586, SLC9A9, ODF2L, XPC, DOCK2, PYHIN1, PSMB3, SAMM50, XRN2, TXNL4A, CSNK1G3, PHF20L1, TRNT1, CAMK4, SMG1, UBA2, FBXL5, UTRN, ZFAND6, UBE2K, NEMF, HADHB, ZMYND8, PITPNB, CMC1, EIF3L, SLC16A7, LASP1, QKI, ZMYM2, SFSWAP, LLPH, HMOX2, MRI1, SACM1L, FRYL, UBB, FOSB, ZNF274, ZFP36, RPAP2, POM121C, CD27, CNPY2, CASP8AP2, POLR3GL, CCDC186, PIGBOS1, ATAD2B, MAP3K2, FCRL3, NR4A2, SLAMF1, NBN, EMC7, DUSP1, CAPRIN1, CEP290, CCDC82, HNRNPL, PRH1, DMTF1, ISCU, PAXBP1, VIM, ZNF207, FMNL1, ACTR3, SLK, C11orf58, TPGS1, XPO6, NUCLEOLIN, USP16, MRPS14, SCAMP2, GNAS, ACTG1, NR3C1, API5, MAN2A1, UXS1, NAA15, H2AC20, MARCHF7, SDHB, MLLT6, GOLM2, RPA3, DHX16, CXCR4, DDHD1, TMEM120B, ZNF706, ARHGAP35, COX17, GART, LRPPRC, IL16, SOS1, ADAM10, RRP1B, PDS5A, TMBIM4, NCOR2, BRI3, LTN1, KCMF1, VPS28, USP8, RPN2, AATF, TMBIM6, STMN1, POP5, EWSR1, YTHDC1, STIM2, PPWD1, SMIM15, RANBP2, GCLM, TNFRSF1B, SHPRH, NCK2, TNRC6B, PTPN1, ACTN4, KDM5A, PRPF3, TGIF1, SNRK, MIER1, LNPEP, GON4L, SPOCK2, UHRF2, PLCL2, KRR1, TUBB, CBL, CALM1, CFLAR, CREBRF, GAB3, DNAJA1, DAXX, SP4, APOL3, STX7, MPRIP, ADD3, RALBP1, FAM111A, ARID2, NDUFB3, DLG1, FNDC3A, GADD45B, ACAP2, AP3B1, LIX1L, ZNF831, TM9SF2, USP47, PSMD8, IRF3, ADNP, NFE2L2, PKN2, YWHAB, GSTK1, CLEC2B, KIDINS220, CWC27, SLF2, MDFIC, SCAPER, TRIM38, ZC3H15, POLR1H, SIGIRR, RBM33, LMAN1, MON2, MBD2, SLC75A1, DPYD, IL2RG, MRPL51, CHST12, AHNAK, PPP1R12A, RBM26, ICE2, EXOSC1, SNRNP40, DNPH1, ICE1, CCAR1, NUDT1, SKIC3, RAB21, CLK1, ASAP1, CDK11B, KHDRBS1, ARHGEF6, RNF20, PRF1, USP7, S1PR4, YWHAH, MBD4, WDR11, YIPF4, CRTAM, PSMB8, CRLF3, SMAP1, ROMO1, AFTPH, S100PBP, REL, PSMD13, CCNT2, TMX4, ZFTRAF1, IFITM1, YWHAZ, AHCTF1, DGKA, CLEC2D, PRR5L, LPIN2, XRCC5, SEPHS2, DTX3L, COTL1, MAGT1, ST8SIA4, MBNL1, RBM28, CCL4L2, RER1, EMD, LIMS1, MBD5, NFAT5, PDCD4, SSR3, MORC3, SDCBP, KLRC4, SUDS3, EML4, RNPC3, VCL, HNRNPAB, RBM5, ITGA6, STX12, ZFX, MDN1, DBP, ACBD3, CD47, RNASEH2B, RAB29, PRDX1, CPSF2, BRD1, IL7R, S100A10, CISD3, CHD8, RCSD1, TSPO, H2AZ1, JADE2, GIMAP4, REXO2, ANP32A, BRD4, KTN1, ZEB2, EPRS1, EIF2S2, VEGFB, HTATSF1, P2RY10, GATAD2B, PTPRC, TRIM14, NFKBIA, GLRX5, SCFD1, CSNK1A1, FYN, NDUFS1, TMEM116, PSMD11, ESYT1, MTF2, NDUFA2, LSM10, CHORDC1, GOSR1, PTPRE, TTC3, SFI1, PYCR2, PYCARD, SRPK1, CDK6, PLP2, CLNS1A, TLN1, PSMA5, BSDC1, RABEP1, SH2D1A, CDCA4, APPL1, RBM3, NDUFAB1, CCDC88C, RAB2A, ARID1B, HP1BP3, FBXO7, GOLGA8A, FSAF1, GOLGB1, CEBPZ, SSR1, MRPS12, NCOA7, TRIP12, FAM133B, BTN3A2, ZNF644, CRIP1, MSI2, FYTTD1, S100A9, RPAP3, REEP5, DNAJC7, GSPT1, ACIN1, PRP4K, FCMR, KDM2A, UBA6, CALM2, MT1X, WDR82, LMAN2, BAG5, ARL14EP, MRPL21, PSIP1, DARS1, CLIC1, TPM3, HELZ, BORCS5, TPM4, FAM107B, KANSL1, TMEM14C, TOX4, ZNF431, HSPA5, RPL39, CDK5RAP2, C6orf89, EXOC4, SAMHD1, MRFAP1L1, TNFSF12, ATF4, CD96, MARCHF6, CSTB, ANKRD13D, CWC22, NASP, RFC1, PPIL2, MAF, CALCOCO2, ALOX5AP, TARS3, FAM117A, LUC7L3, PLEKHO1, TMEM126B, NMI, UBLCP1, GLIPR1, TTC32, DIAPH1, TIMM10, ENO1, MTRFR, MED13, IFNAR1, KRTCAP2, FLNA, PTPN22, YPEL3, MRPL3, GBP4, TARDBP, CYTIP, NDUFB4, ZKSCAN1, PUM2, RALA, NUDC, VPS4B, G2E3, CD63, COA4, CCT7, PARP1, STAG2, ATXN1, PSMA7, CEP57, GRB2, NUFIP2, BRK1, STXBP3, EIF4E3, RAN, NDUFS6, ARL6IP5, TAF10, ITGA4, FOXN2, ZFC3H1, COMMD3, ETHE1, FAM120AOS, SUB1, NFATC2, FBXO11, AHSA1, PHF3, CLSTN1, PPP1R10, RPS6KA5, PSMB1, SDF2, CLTA, EOMES, XRCC6, RGCC, SRI, WDR83OS, PPP3CB, MFAP1, OPTN, ARID4A, RAP2B, EAPP, SLBP, ARID4B, MRFAP1, NAA20, CHD3, DECR1, WTAP, POLR2B, KIF3A, SAFB2, ARHGAP5, PRKAA1, AKAP11, CKLF, MRPS6, PLEK, TUFM, FBXO3, JMJD1C, ASNSD1, COX20, CCDC107, SPPL2A, IAH1, CSK, THOC2, PPP2R5A, ANTXR2, FAM76B, UBE2Q1, PRDX3, TIAL1, RB1CC1, MRPL32, ARL6IP1, PSMB4, DCAF7, TRIM44, CLIP1, LRBA, SEC22C, AIP, HACD4, CBX5, AGO2, GLG1, IGF2R, TMEM131, MAP4, NARS1, SET, TWF2, YTHDC2, VCF1, POGZ, HSPA9, ERGIC2, PSMA4, BIRC6, FGFR1OP2, ANKRD12, CNDP2, OGDH, BIN1, CTDSPL2, PDCD10, SRSF7, IST1, MAT2B, INO80, PJA2, HECA, SLAMF6, PBRM1, TIGIT, LAPTM5, SLC25A3, IFNG, CCDC25, CCNY, C19orf53, SUPT16H, RNF5, DCTN2, PARP8, ARGLU1, LBR, CAP1, ITGB1, ZNF24, PECAM1, MPHOSPH10, CSNK2A1, DYRK2, AKT3, PRDM2, H2AX, GNB1, EEF1E1, CDKN1B, ILF3, ST6GAL1, CCND2, TC2N, MTPN, TGS1, OSBPL8, DOCK8, CDC14A, MED11, GTF2I, STIP1, RPS26, PUM3, IQGAP1, URI1, TRPS1, NDUFB10, TPP2, UBALD2, RBM43, CORO1B, CBX7, TNFAIP8, BCL11B, FAM204A, SPATA13, DAD1, SERPINB9, STK38, EEA1, NGLY1, HACD3, R3HDM2, TAB2, NIN, PHF10, GNAI2, ZBTB20, HIVEP2, GNG5, SRSF4, HIPK3, TAOK1, SAR1A, NAE1, TSPAN14, N4BP2L2, GIMAP6, RPL31, IFT25, RAB8B, DCUN1D1, CDC73, TMEM204, MBP, EIF2AK2, ETFA, ASXL2, RNASEH2C, CASP1, BLOC1S1, EFCAB14, PSMB2, DEK, WAC, SCAF11, CARD8, OSTF1, WWP1, SAFB, UBE2I, SNF8, EEIG1, RAB10, CDK13, ZNF638, NSD1, DDX17, PSMD12, SH3BGRL3, GATAD2A, ANXA1, GLCCI1, LTAP1, ROCK2, ADH5, HLA-DQA1, GBP5, NKAP, PCM1, ELF1, TRIM69, EIF1, RPA2, ARHGEF3, KLRB1, SUMF2, CENPC, USP33, CCT6A, CREBZF, PHF21A, TSLIG1, SMCHD1, GTF2H5, ZNF106, PSMC4, PFDN2, SLC4A7, SNTB2, MACF1, PDIA6, GRK6, NABP1, LAMTOR5, PLEKHB2, USP9X, GPI, SNX2, CTBP1, CABIN1, ZMAT2, SDHAF2, SDHA, ISCA2, UBE2G2, CCSER2, SUPT20H, PHF14, CDKN2D, TCEA1, ABI1, TNKS2, FERMT3, ACTR6, PIM3, NUB1, CLCN3, RILPL2, HNRNPF, NUP50, RAB5B, HNRNPA0, PCF11, UBTF, NKTR, MGA, FAM89B, KMT2E, DYNLL1, RHEB, BRWD1, RRP36, ARAP2, APOBEC3C, SDAD1, CTNNB1, ITSN2, RSRC1, ARPC3, HNRNPD, DIS3, TMPO, GABARAPL2, SDHD, EPB41, SRP72, PDIA3, MRPL52, SDHC, YAF2, NRDC, CDC5L, COA1, WNK1, MAGED2, TXNIP, DNAJC2, TFG, RPS27L, SLC25A24, RPS6, ZBTB38, ITGAL, AASDHPPT, FAM50A, PSMA3, CYLD, POLR3K, RBM22, GNLY, EP300, PPIA, CHD9, ARB2A, MAZ, HDGF, UBL5, IL2RB, TBC1D5, CCDC47, HERC2, NDUFC2, MPHOSPH9, TSG101, MRPS5, STAG1, TGFB1, C21orf91, CD151, ARFGAP3, MYLIP, NPEPPS, MRPL14, ILK, RAD17, CHD4, MTHFS, GTF2A1, AP2B1, TIPARP, PHF12, MANF, OTULIN, ARPP19, PCMT1, IWS1, NFATC2IP, GPBP1L1, PRPF8, CLTC, ATP6V1F, LRRFIP1, HNRNPU, NOL7, GPR183, PAFAH1B1, TCF25, CCDC66, CGGBP1, RPL4, ZBTB1, SLCO3A1, STK10, NDUFC1, IPO7, ANKRD17, NUP54, HNRNPH3, FUBP1, TMEM203, TRIM56, TBCB, MT-ND4L, STOML2, SNRNP27, TES, SH3BP5, MRPL23, RNF168, SS18L2, CCNDBP1, CD58, DDX24, XPA, ZNF224, MAP3K8, CCL4, SRRM2, GPATCH2L, MRPL57, PRKCB, SPEN, VDAC1, PCBP1, BOD1L1, APBB1IP, PREX1, BPTF, CREBBP, MTCH1, INPP4B, PPP6R2, DENND2D, MICU2, GLIPR2, TMEM9B, EXOSC9, HEBP2, SBNO1, ADD1, UBAC2, ATP2B1, SUPT4H1, HNRNPDL, RCAN3, PDAP1, SAMD3, MIA3, ARHGAP15, AKAP13, SDF2L1, ECHS1, CD69, ATG5, COPS6, GIMAP5, EIF3A, DOCK11, AGFG1, ATM, DNAJB14, RABAC1, IKZF3, SRP54, UPF3A, FUNDC2, ZNF33A, SLA, APOL2, CTDSP1, SENP6, HERC1, SLFN12L, NCOA3, PLEKHA1, N4BP1, TECR, KLF3, EXOC5, PTBP3, TRIM22, CNOT4, BLTP1, BATF, PHPT1, TNFAIP3, GNAI3, MAPK13, GMFG, TRAPPC1, CYB5B, SLAMF7, PWWP2A, ZBTB44, CEP78, NENF, DICER1, SNRPG, MIS18BP1, EIF4G3, SNRNP200, LSM4, UBXN1, ARID1A, NCKAP1L, PPP1R14B, TRMT13, GBP2, MAP2K2, ZNF91, DYNLL2, PSTPIP1, ARCN1, IL10RA, TMEM245, SCP2, CFAP97, CHURC1, SLU7, PURA, PWP1, CX3CR1, MRPS31, SYNRG, FBXO32, CWC15, KIFAP3, PTPN4, TAF7, CCDC124, TOP2B, HSPA1A, RPL34, LRRC75A, SMARCC1, NCBP3, ZBTB35, PDCD2, POLE3, KLF2, CLDND1, ZNF101, NCBP2, NUP62, ANAPC5, SIVA1, TEX264, FNBP4, TLE4, ZNF267, KMT2A, IRF2, PSMC6, APOBEC3G, RNF149, PBXIP1, NPAT, SLC2A4RG, FOS, SLC25A45, GBP1, COX14, CSNK1G2, UBE3A, ANKRD36, TBK1, DNAJC1, PRMT2, DCK, TOR1AIP1, PARP4, ZRANB2, KMT2C, PIBF1, SSBP1, ABHD14A, ARPC5, KIF22, OCIAD1, SAMD9, IER2, ZC3H7A, HELB, CITED2, HSBP1, EEF1A1, ZNF770, H1-2, ERO1B, HMGB1, CFDP1, ZNF791, BLOC1S4, MBTPS1, CHMP2A, DDX23, COPB2, MSN, SP140, TMEM50A, RSBN1, NAP1L4, SAP30BP, C6orf62, LBH, CD7, RNF7, MGMT, AP1G1, EIF4E2, SLC5A3, AAK1, LAIR2, STK39, CALCOCO1, ZNF721, METTL23, PARVG, ROCK1, KMT2B, GPATCH8, S100A6, TNFRSF1A, PSMD4, MT-ND6, TXN, CUL3, XIAP, DNAJC21, TUBGCP2, EFHD2, CCDC90B, DYNLT3, RAB37, DOCK10, RAD21, ARL2, PPP1R18, ATG3, SLC38A2, TANK, TMEM14B, E2F3, AQR, RPL21, CIRSR, RNF4, CUX1, MYCBP2, TFAM, HECTD1, CD247, USP3, THRAP3, LPP, MAPK1, IARS2, MLLT10, RNF181, CD164, MGAT2, ARL1, SF3B2, SYNE1, HERPUD1, RC3H2, TXNL1, DHX36, ZNF22, MRPL34, ANKRD36B, COX6A1, SPCS3, SLC39A10, GLOD4, ATP6V0E1, ANXA2, USP14, NCOA1, YWHAE, MDH1, H1-10, FKBP5, PPP2R2A, PDCD6IP, USP1, STAU1, EIF3E, RGS19, SAMD9L, RAPGEF1, JUNB, IQGAP2, SPTBN1, ZDHHC20, GNPTAB, ETNK1, PDCD5, SLC35A3, STOM, SUZ12, CEP135, GTF3C6, WAS, NICOL1, KIF2A, DYNC1LI1, RPS6KA3, TCEAL8, EIF4E, SNRPB, CYTH1, SERINC1, TRIM52, NDUFB2, UBE2M, PPP4R3B, HSP90AB1, UNC50, GADD45GIP1, CELF1, PSMD6, AKTIP, CD46, SUGT1, DHRS7, CRBN, STK24, LPXN, RICTOR, KDM4C, LYZ, SH3GLB1, MOB3A, VDAC3, CXCR3, HNRNPA3, EIF4A1, MCPH1, NUMA1, PSMB9, ANKRD44, TNIK, IMP3, IL27RA, SEC11C, ATXN2L, ZFP14, ABHD17A, ANKRD36C, MLEC, UBE2Q2, DDB1, INPP4A, USP48, DNAJC19, HNRNPLL, THOC7, CANX, MYL6, CCT8, BBX, TGOLN2, NDUFA8, UBE2B, PPP2R2D, MYL12A, DHX9, SETX, AGTPBP1, SNRNP70, NUCKS1, DNMT1, LRPAP1, MYL12B, COMMD8, NDUFA13, PPP6R1, CDK12, TCHP, ITK, CD53, CHD2, SMARCC2, BECN1, EFR3A, TAGAP, TMEM63A, CHIC2, HNRNPC, DYNC1H1, RAP1B, TRA2B, ATP6V0B, VPS13C, YLPM1, LPAR6, HNRNPM, ERCC6L2, ITPR2, CAB39, USF2, PAG1, IFI16, NUDT5, MALT1, CCM2, PSMG2, SPTAN1, DTHD1, KLRD1, CD2, WAPL, BAZ2A, TOP1, RBM17, COMMD4, STX4, CST7, FAS, EID1, RPL36A, RABGAP1L, OFD1, PATL2, EIF6, KLF13, SUPT5H, CCDC14, ETS1, TRAF1, GRAP2, TRIM33, ANKLE2, PRDX2, RNF213, MT-ATP6, ARID5B, SNW1, RPAIN, PHAX, LUZP1, ABCF1, GALNT1, GLS, STT3B, SMAD3, ZNF708, FGD3, CYFIP2, LARS1, FDPS, SELPLG, SMC4, PSME2, ARRDC1, CAPZB, PPID, SEL1L, ORAI1, TMEM87A, TMED2, SP140L, KIAA0040, MRPS23, LYSMD2, FIP1L1, ATP6V1E1, MYH9, XRN1, KLF12, RBX1, RAB3GAP2, ATXN10, KPNA4, KAT7, RALGDS, DGKZ, ANKRD11, GZMK, MXI1, HNRNPR, SIRAL2, SRSF11, TMEM160, KLHDC2, SF3B1, RERE, NCK1, ICAM2, GIMAP1, MAGOH, NCOR1, APOL6, IMMT, SNX6, PYM1, RASGRP1, CSNK2A2, CSGALNACT2, JAK1, SHOC2, UBR2, UFM1, VCPIP1, FOXJ3, G3BP1, NELFCD, PRRC2C, PCID2, CTDNEP1, MT-CYB, MRPS21, KIN, ACBD5, HNRNPA2B1, RPL7L1, CBX1, EEF1G, UCP2, PTPRA, MYSM1, DDX39B, FKBP3, TNFSF10, GBP3, TRAF5, SKAP1, LSM6, PPP2R2B, CCDC91, BCL2, BRD7, COMMD2, DDX21, RPS20, EXOSC6, BAZ2B, SMC5, MECP2, SART3, SNX5, ECHDC1, RPS17, POM121, COPA, ATRX, H3-3A, ZNF652, RSRC2, HERC4, PIK3R1, H1-3, PTPN11, ABCE1, CNBP, TNRC6C, ERLEC1, MAML2, PPM1G, TAX1BP1, TERF2IP, PRPF38B, PCMTD1, VPS36, MPHOSPH8, SERINC3, SEC62, ERICH1, ARPC1B, TMEM181, TMEM223, CUL5, VBP1, TBC1D20, KAT6B, LARP1, USP24, TMEM259, ASH1L, ZBTB7A, DNAJA2, PHC3, H1-4, EEF2, CALHM2, SLF1, CD82, HIPK1, STK4, EHMT1, ZNHIT1, CLK4, MTERF4, CTCF, RASA2, RBM25, HCLS1, LTB, TMEM238, SBDS, NRDE2, CBLB, CBX3, ZNF675, BBIP1, PTPN18, PHACTR2, MKLN1, GPRIN3, PDE7A, VEZF1, DYRK1A, DENR, PIAS1, M6PR, TXNRD1, ASXL1, TMOD3, SMARCE1, OSTC, FRG1, ANKIB1, MYO1G, LRCH3, PPCS, BRD10, SMU1, S100A11, TRMT112, JUND, CCPG1, TXNDC9, ATF7IP, DDX42, NDUFA12, CYCS, MAP4K4, CHMP1B, HLTF, VPS35, SPG11, SLC25A37, SFXN1, PRRC2B, SEC63, MRPS18C, RNF214, SYNCRIP, RNF169, PSMB6, TCF7, SCML4, TPR, NSRP1, ZFP36L1, ARMCX3, SIN3A, PABPN1, ESCO1, TMC6, DPP8, RNF19A, PPIP5K2, ZNF148, PPIG, IFRD1, CD3G, BTN3A1, G3BP2, MNAT1, NDUFS8, CNTRL, BANF1, MMADHC, PAK2, EMP3, NDUFAF3, PBDC1, CAPZA1, SLAIN2, PHIP, CARD16, ARHGAP18, ZC3H13, TIFA, EVI2B, FLOT2, CAPNS1, INO80D, MTR, EMB, PLEC, ASF1A, CTR9, TSC22D3, SENP7, SMAP2, LCP2, NOL8, SNRPD3, ZNF451, DDX46, MAP7D1, MARK2, PPA2, MED28, SRSF10, DIDO1, GPATCH2, PEX1, FAM120A, RPS6KB1, ARHGAP30, DUS1L, DDIT4, TRAPPC4, PIP4K2A, TRAPPC10, DBI, PPP6R3, ATOSA, GPR174, KRIT1, RGS2, MTIF3, DENND4A, IQSEC1, FOXP1, CHCHD1, VKORC1, ANP32E, SLIRP, ORMDL2, MRPS34, DDX27, DIP2A, PSMD7, PARP14, PTP4A2, PACS1, KAT6A, ZNF292, RIF1, ZEB1, H2AZ2, ECI2, SYNE2, LONP2, GZMB, FXR1, ZFR, MRPS33, RUNX1, SETD2, KRCC1, TYROBP, NBR1, EXOG, CDC123, MRPS26, ANKRD49, SMARCA2, CACYBP, GZMA, PSME1, CDC42SE1, RPL7, ZNF480, PRDM1, NLRC5, HLA-DRB1, NRBP1, USO1, HSP90B1, MED4, MAN1A2, NDUFB7, RBM6, SSB, NIPBL, CLINT1, ATXN2, DNAJC8, PPP1R35, GIMAP7, CASP8, DENND4C, FNTA, FBXO9, KRAS, RPRD2, STING1, UBXN4, GIGYF2, PABPC1, UBE2A, SERTAD1, EPS15, NHLRC3, ESF1, IKZF1, SON, LYST, PICALM, GMCL1, RAB9A, NAA50, CAST, HSPA4, BTN3A3, BIRC3, STAT5B, SPN, LEO1, ANXA5, SYT11, KLRG1, PSMD1, KDM3A, PRPF40A, CNOT6L, GIMAP2, TGFBR2, BCL9L, CHD6, TRIP11, U2SURP, IK, RSBN1L, GTPBP4, PRKACB, ARPC5L, SRSF9, TLK1, SYTL2, SNX1, PHF6, DRAP1, PNRC2, MYO9A, RSF1, LY9, ERH, VMA21, PRPF6, LCP1, PRKDC, HLA-DRA, CCT5, TMEM208, ZNF830, XPO1, MOB1A, PTPN6, RAB27A, EZH1, TAF15, PDS5B, DYNC1I2, REST, TRIM73, NT5C, RPL13A, NECAP2, RBL2, NME3, TMED4, USP10, UTP6, GLRX, RIGI, STIM1, HSPE1, HEXIM1
Column: 41514_2024_185_MOESM5_ESM.xlsx-CD8_Tcm-name

Paper: PMC11606963 (part 7 of 27)
